Gene lists read by software from the paper's tables and supplementary files (Rummagene). Names were converted to human gene symbols, whatever the organism studied; row order is not kept.

Genes (42): SLC35D4 NAV2 GRIN2A PRR5L PDE4D CPS1 FADS3 BCL2L11 SLCO1B1 CHAT CCL1 TMEM258 NKX2-5 ACAD9 DKK2 PAK5 SNAI1 YWHAQ FYN STAMBP MMP14 CERS4 MAJIN H2AJ SETBP1 RAB3IL1 CAV2 GRM5 ST7L CDH12 PPARGC1A PIAS2 WDR43 FADS1 CDH13 TPRG1 ABI3BP ALMS1 TACSTD2 CCSER1 PTH2R PROK2
Column: iovs-67-13-11_s001.docx-5-Nearest_gene

Paper: PMC13743827
